Gene lists read by software from the paper's tables and supplementary files (Rummagene). Names were converted to human gene symbols, whatever the organism studied; row order is not kept.

Genes (1870): A2ML1 ABCA9 ABCC2 ABCG1 ABCG2 ABHD1 ABHD15 ABHD2 ABHD6 ABL1 ABL2 ABTB2 ACBD4 ACER2 ACKR1 ACKR2 ACOD1 ACOT7 ACSL4 ACSM3 ACTA2 ACTG1 ACTN1 ADAM11 ADAM15 ADAM19 ADAM8 ADAMTS1 ADAMTS15 ADAMTS18 ADAMTS20 ADAMTS4 ADAMTS5 ADAMTS7 ADAMTS8 ADAMTS9 ADAP1 ADCY4 ADGRB1 ADGRD1 ADGRE1 ADGRE5 ADGRF5 ADGRG1 ADGRG2 ADGRG3 ADRA2B ADRB2 AFAP1 AFAP1L1 AFF1 AFG2A AGAP2 AGFG1 AGO2 AHCYL1 AKAP11 AKAP12 AKAP13 AKAP9 AKIRIN2 AKNAD1 ALDH1A3 ALDH3A1 ALOX15 ALOX5AP ALPK2 ALS2CL AMER1 AMOTL1 AMOTL2 AMPD2 ANGPT2 ANGPTL4 ANKDD1B ANKMY2 ANKRD1 ANKRD13B ANKRD22 ANKRD28 ANKRD33 ANO1 ANO6 AP1G2 AP3M2 APCDD1L AQP1 AQP11 AQP9 ARAP2 ARF4 ARF6 ARG2 ARHGAP19 ARHGAP21 ARHGAP30 ARHGAP44 ARHGAP45 ARHGEF25 ARHGEF40 ARHGEF9 ARID4A ARID5A ARID5B ARL5B ARMCX1 ARMCX2 ARMH1 ARRDC3 ARRDC4 AS3MT ASAP1 ASB5 ASB7 ASIC3 ASRGL1 ASXL1 ATAD2 ATAD3A ATF3 ATF4 ATF5 ATF6 ATG9B ATP11A ATP11B ATP13A1 ATP13A3 ATP1A1 ATP1B3 ATP2B1 ATP7B ATP8B1 ATP8B4 ATXN3 AVPR1A AZIN1 B3GALNT1 B3GNT3 B3GNT5 B3GNT6 B3GNT7 B4GALT5 BACE2 BACH1 BAHD1 BARD1 BASP1 BATF3 BAZ1A BAZ2B BBS1 BBS12 BBS7 BCAR1 BCL2L1 BCL2L11 BCL7A BCL9L BCO2 BDKRB1 BEND3 BEST1 BHLHE40 BIN2 BLOC1S4 BMAL2 BMP2 BMP2K BMP4 BMP5 BMPR1A BMPR2 BNC2 BNIP3L BORCS6 BRCA1 BRD2 BRIX1 BST2 BTAF1 BTBD19 BTBD3 BTG1 BTG2 BTG3 BTNL9 BZW1 C1QTNF9 C2CD5 C4orf54 C5AR1 C5AR2 C6orf132 CA4 CA8 CABLES2 CACNA1D CACNA2D2 CACNB3 CADPS2 CALHM2 CALHM5 CALHM6 CAMK2N2 CAMTA1 CAND1 CAPN5 CAPN6 CAPN8 CARD10 CASP10 CASP3 CASS4 CBFA2T3 CBX6 CBX8 CCDC13 CCDC134 CCDC137 CCDC14 CCDC141 CCDC159 CCDC17 CCDC171 CCDC39 CCDC68 CCDC85C CCDC86 CCDC9B CCHCR1 CCL22 CCL26 CCL3 CCL4 CCM2L CCN1 CCN2 CCNG2 CCNL1 CCNT1 CCR4 CCR7 CCRL2 CD200 CD226 CD27 CD28 CD300LB CD300LF CD34 CD38 CD44 CD5 CD53 CD55 CD69 CD7 CD80 CD83 CD93 CDAN1 CDC25B CDC42BPG CDC42EP2 CDCA7L CDCP1 CDH3 CDHR3 CDK17 CDK19 CDKL1 CDKL5 CDKN1A CDKN1C CDR2L CELF2 CELSR1 CEMIP2 CEP170B CEP19 CEP192 CEP290 CEP295 CEP57L1 CEP70 CERS2 CES2 CFAP20DC CFAP45 CFL1 CH25H CHAC1 CHD1 CHD7 CHI3L1 CHIC2 CHRNA2 CHST1 CHST11 CHST15 CHST2 CHST7 CHST8 CHSY1 CIAPIN1 CITED4 CKAP2L CKAP4 CLBA1 CLCF1 CLDN12 CLDN23 CLDN4 CLDN7 CLDND1 CLEC14A CLEC1A CLEC2B CLEC5A CLIC1 CLIC2 CLIP2 CLIP3 CMPK2 CMTM6 CNGA1 CNIH3 CNN1 CNN2 CNN3 CNNM2 COA7 COL17A1 COL21A1 COLGALT2 COQ10B CORO1A CORO1B CORO2A COX6A1 CPA3 CREB3L2 CRELD2 CRISPLD2 CRY1 CRYBA2 CRYBG1 CRYBG3 CSF1 CSF2RB CSF3 CSF3R CSPP1 CSRNP1 CSRNP2 CSRP1 CTDP1 CTNNA1 CTPS1 CTTNBP2NL CTU2 CXCL6 CXCL8 CXCR2 CYFIP2 CYP26B1 CYP27B1 CYP39A1 CYS1 CYSLTR1 CYTH1 CYTH4 DAAM1 DAB2IP DACH2 DACT3 DALRD3 DAPK3 DARS2 DCAF13 DCAF16 DCHS2 DCLK2 DCLK3 DCLRE1A DCLRE1B DCUN1D1 DCUN1D3 DDIT3 DDIT4 DDIT4L DDX10 DDX18 DDX21 DDX24 DDX31 DDX3X DDX49 DDX5 DDX51 DDX54 DDX56 DDX60L DEFB103A DEFB4B DEGS1 DENND11 DENND1C DENND2A DEPDC1B DESI1 DGAT2 DGAT2L6 DHX15 DHX30 DHX37 DIPK2A DIRAS3 DISP3 DIXDC1 DKC1 DLG3 DLGAP5 DLL1 DMP1 DNAAF1 DNAAF9 DNAH17 DNAH3 DNAJB1 DNAJB4 DNM3 DOCK8 DOK3 DOK4 DOLPP1 DOT1L DPH6 DPY19L4 DPYSL2 DRC2 DUSP1 DUSP2 DUSP4 DUSP5 DVL2 DYNC2H1 DZIP3 EBNA1BP2 ECE1 ECEL1 EDN3 EEF1E1 EEIG1 EEIG2 EEPD1 EFHD1 EFNA1 EGR1 EGR2 EGR3 EHD1 EHMT2 EIF1AD EIF3B EIF4A1 EIF4A3 EIF4E EIF4G2 EIF6 ELAC2 ELL2 ELMOD2 ELOVL5 EMC8 EME2 EMP1 EMX2 ENC1 ENOSF1 ENPP1 ENPP2 ENTPD1 ENTPD3 ENTPD4 EPB41L4A EPHA1 EPHA2 EPHA4 EPM2AIP1 ERAP2 ERCC6L2 ERLIN2 ERRFI1 ESYT3 ETAA1 ETF1 ETS1 ETS2 ETV1 ETV3 ETV6 ETV7 EVA1C EVI2B EXD3 EXOSC2 EXOSC5 EXOSC6 EXT1 EYA2 EZH2 F12 F2RL1 F8 FADS1 FADS3 FAM107A FAM110B FAM110C FAM110D FAM111B FAM117B FAM124A FAM13A FAM13C FAM151A FAM167A FAM171A2 FAM181A FAM181B FAM76B FAR2 FAT4 FAXDC2 FBF1 FBP1 FBXL22 FBXL7 FBXO32 FBXW10B FCER1G FCF1 FERMT1 FGD3 FGF11 FGF19 FGFR1 FGFR4 FJX1 FKBP11 FKBP14 FKBP5 FLRT1 FLT4 FLVCR1 FMNL1 FMO1 FNBP1L FNDC4 FNIP1 FOLR1 FOSL1 FOSL2 FOXK1 FOXL1 FOXO1 FOXO3 FOXP2 FRAT1 FRMD3 FRMD4B FRMPD4 FRS3 FSTL3 FTSJ3 FUBP1 FUCA1 FXYD4 FZD2 FZD4 FZD7 G3BP1 GABPB1 GADD45A GADD45B GADD45G GALK2 GAR1 GAREM2 GATAD2A GCH1 GCNT1 GCNT2 GDPD1 GEMIN5 GFI1 GFPT2 GGT5 GIMAP7 GIPC2 GIT1 GJA4 GLB1L GLIPR2 GLIS3 GLT1D1 GMCL1 GNA13 GNA14 GNAI3 GNL2 GNL3 GOLPH3L GPATCH4 GPIHBP1 GPLD1 GPM6A GPR132 GPR141 GPR157 GPR160 GPR17 GPR3 GPR34 GPR68 GPRASP1 GPRC5A GPRIN1 GRHL1 GRIN3B GRIP2 GRWD1 GSK3B GSPT2 GTPBP10 GTPBP4 GUCY1A1 GUCY1A2 GUCY1B1 GULP1 H2AZ1 H3-3B HACL1 HAS1 HAS2 HAVCR2 HBA2 HCAR1 HCFC1R1 HCLS1 HDAC4 HDAC5 HDAC9 HDGFL3 HEATR1 HECTD2 HEG1 HELZ2 HERC6 HES4 HEY1 HGH1 HIC2 HID1 HIF1A HIF3A HIP1 HIPK2 HIVEP2 HIVEP3 HK1 HK2 HK3 HM13 HMCN1 HMGA1 HMGB3 HMGXB3 HMOX1 HMOX2 HNRNPA0 HORMAD1 HOXA1 HOXA2 HOXA3 HOXA5 HOXB3 HOXB5 HOXB8 HOXB9 HOXC6 HOXC8 HOXD3 HRH2 HS3ST1 HS6ST1 HSD11B1 HSD11B1L HSD17B11 HSD17B7 HSH2D HSP90B1 HSPA12B HSPA13 HSPA1A HSPA5 HSPA6 HSPB1 HSPB3 HSPH1 HTRA4 HYOU1 IARS1 ICA1 ICAM1 ID1 IER2 IER3 IFFO2 IFIT2 IFIT5 IFNAR1 IFNGR1 IFT172 IFT81 IGDCC3 IGF2BP2 IL10RB IL11 IL12A IL13 IL13RA1 IL13RA2 IL15 IL15RA IL17RA IL17RD IL18RAP IL1A IL1B IL1R1 IL1R2 IL1RAP IL1RN IL21R IL2RA IL2RB IL33R IL4R IL6 IL6R IL6ST IL7R IL9R IMPG2 INKA1 INKA2 INPP5F INTS6L IP6K3 IPO4 IQSEC2 IRAK1BP1 IRAK2 IRF1 IRF2 IRF4 IRF5 IRF7 IRF8 IRS1 IRS2 IRX3 ISG20 ISL1 ITGA1 ITGA2 ITGA2B ITGA5 ITGB2 ITGB3 ITIH4 IZUMO4 JAG2 JMJD6 KANK1 KANSL1L KANSL3 KBTBD7 KCNAB3 KCNH4 KCNJ15 KCNJ16 KCNJ2 KCNK1 KCNK3 KCNK5 KCNN3 KCTD1 KCTD10 KCTD18 KCTD21 KCTD7 KDM5B KDM6B KDM8 KIAA0586 KIAA0825 KICS2 KIF20B KIF26A KIF2C KIRREL3 KLF10 KLF16 KLF4 KLF5 KLF6 KLF9 KLHL13 KLHL2 KLHL21 KLHL25 KLHL3 KLHL30 KLHL38 KLHL4 KLHL40 KLK15 KLKB1 KNL1 KPNA2 KRABD2 LAMA1 LAMB3 LARP6 LCP2 LEF1 LETM2 LHX6 LIMD1 LIMK2 LIMS2 LIN52 LINGO3 LINS1 LIX1L LMCD1 LMNB1 LMO3 LONRF3 LOXL4 LPAR4 LPCAT2 LPIN1 LRCH2 LRG1 LRIG1 LRP5 LRP8 LRRC24 LRRC25 LRRC32 LRRC36 LRRC4 LRRC59 LRRC61 LRRC66 LRRC75A LRRC8A LRRC8B LRRN1 LRRN4CL LSG1 LTB4R LTV1 LURAP1L LYPD4 LYSET LYVE1 LZTS2 MAGEE2 MAK16 MAML3 MAMLD1 MANSC1 MAP2K3 MAP3K13 MAP3K14 MAP3K2 MAP3K21 MAP3K8 MAP3K9 MAP7D2 MAP9 MAPK10 MAPK13 MARCHF3 MARS1 MAST1 MAST4 MAT2A MBOAT7 MCL1 MDM2 MDN1 MEGF10 MEI4 MEOX1 METTL1 METTL13 METTL25 METTL2A METTL3 MEX3B MFHAS1 MFSD2A MFSD2B MFSD6 MGAT3 MGAT5B MGME1 MID1IP1 MINDY2 MIS18BP1 MKNK2 MMEL1 MMP11 MMP12 MMP17 MMP25 MMP28 MMP9 MOB3A MRGPRX2 MRPL14 MRTO4 MSX1 MT1HL1 MTHFD1L MTHFD2 MTMR11 MTMR4 MXD4 MYBBP1A MYCT1 MYD88 MYF5 MYH7B MYH9 MYL4 MYO19 MYO1E MYO1F MYO1G MYO7B MYO9B MYOD1 MYOZ2 NAB1 NAB2 NABP1 NACC1 NAF1 NAT10 NAV2 NCEH1 NCF1 NCF4 NCKAP5L NCR1 NDEL1 NDRG1 NECTIN1 NECTIN2 NEDD4L NEDD9 NEGR1 NEK11 NEK3 NEMP1 NETO1 NETO2 NFE2 NFE2L2 NFIL3 NFKB1 NFKB2 NFX1 NFXL1 NHERF1 NIBAN2 NID2 NIM1K NIP7 NIPAL1 NIPSNAP1 NIPSNAP3A NKX3-1 NLE1 NLRP12 NME6 NOB1 NOC3L NOC4L NOD2 NOL10 NOL6 NOL9 NOM1 NOP2 NOP56 NOP58 NOP9 NOS1 NOS2 NOS3 NOTCH1 NOTCH3 NOTCH4 NOVA1 NOX5 NPAS2 NPC1 NPTX1 NPY1R NR1D2 NR2C2AP NR2F1 NR4A1 NR4A2 NR4A3 NR6A1 NRIP2 NTN4 NTRK1 NTSR2 NUDT12 NUDT13 NUDT4 NUDT7 NUFIP1 NUFIP2 NUMA1 NUP153 NUP50 NUP98 NXT1 OAS3 ODC1 ODF2L OLFML2A OLR1 OPN4 OPRD1 OPRK1 OSBP2 OSER1 OSR1 OTUD1 OXR1 P2RY11 P2RY13 P2RY14 P2RY4 P2RY8 PABPC5 PACC1 PADI4 PAFAH2 PAIP2B PAK1IP1 PAQR7 PARM1 PARP16 PCDH12 PCDHAC2 PCMTD2 PCNX4 PDCD11 PDCD4 PDE10A PDE12 PDE1A PDE3B PDE4B PDE4C PDE6D PDE7A PDIK1L PDK4 PDLIM4 PDPK1 PEA15 PEAR1 PELI1 PER1 PER3 PFKFB2 PGAM1 PGM5 PGS1 PHAF1 PHC2 PHF11 PHF13 PHF21A PHKG2 PHLDA1 PHLDA2 PHTF1 PI4K2A PIAS3 PIEZO1 PIK3C2A PIK3C2B PIK3R2 PIK3R3 PIK3R6 PIM1 PIM3 PINX1 PIP4P2 PIP5K1A PITX2 PKHD1L1 PKNOX1 PKP3 PLA2G4F PLAGL2 PLB1 PLCB1 PLCXD3 PLEKHA5 PLEKHG2 PLEKHG3 PLEKHG6 PLEKHH3 PLEKHO2 PLIN2 PLK3 PLPP5 PLPPR3 PLSCR1 PLXNA1 PLXNA2 PLXNB1 PLXND1 PMP22 PNMA5 PNMA8C PNO1 POLR1A POLR1C POLR1E POLR1F POLR1G POLR3E POM121C POMGNT2 POMT1 POP1 POPDC2 POU2F2 PPARGC1A PPEF1 PPP1CB PPP1R13B PPP1R15A PPP1R18 PPP1R27 PPP1R9A PPP1R9B PPRC1 PRAG1 PRDM1 PRELID1 PRELID2 PREX1 PRF1 PRG4 PRICKLE1 PRKAG2 PRKAR1B PRKAR2B PROKR2 PROSER3 PRPF38A PRPF40B PRPS2 PRR15L PRR29 PRR33 PRR5 PRR5L PRRG2 PRRG3 PRRT2 PRSS56 PRTFDC1 PSD4 PSIP1 PSRC1 PTBP1 PTGER4 PTGS1 PTGS2 PTH1R PTK2B PTPN1 PTPN12 PTPN7 PTRH2 PUM3 PUS1 PUS10 PUS3 PUS7 PWWP3A PWWP3B PXDC1 PYROXD2 QRICH2 QTRT2 RAB11FIP1 RAB11FIP4 RAB20 RAB27A RAB3D RAB6B RAB7B RAB9B RAI2 RANBP1 RANBP3L RANGAP1 RAP1GAP2 RAP2B RAPGEF4 RAPH1 RASGEF1A RASGRP2 RASGRP4 RASSF1 RASSF2 RASSF5 RASSF9 RBM15B RBM20 RBM22 RBM43 RBM45 RBM4B RBMS1 RBMS2 RBPMS2 RCAN1 RCC2 RCOR1 RCOR2 RDH10 REC8 RECQL5 REEP2 RELL1 RETREG1 REV3L RFT1 RFTN2 RFX2 RFX7 RGS1 RGS16 RGS18 RGS2 RGS20 RGS4 RHOBTB1 RHOBTB2 RIN2 RIN3 RIOK2 RIPK2 RIPOR2 RMI1 RMND1 RNASE1 RND1 RND2 RNF122 RNF125 RNF144A RNF145 RNF182 RNF183 RNF19A RNF207 RNF215 RNF24 RNH1 ROBO4 ROCK2 RP1 RP1L1 RPF2 RPS6KA1 RPUSD1 RRAS2 RRN3 RRP1 RRP12 RRP1B RRS1 RSL1D1 RSPH9 RSPO3 RTEL1 RTN4RL1 RUNDC3B RUNX1 RUNX1T1 RUNX3 RUSC2 RUVBL1 RUVBL2 RWDD2A S100A12 S100A9 S100P S1PR1 S1PR3 S1PR4 SACK1G SALL4 SAMD4A SAMD4B SAMSN1 SAMTOR SARM1 SBK1 SBNO2 SCAF4 SCART1 SCN3A SCNM1 SDC4 SDF2L1 SEC14L1 SEC23B SEC24A SEC61A1 SEMA3A SEMA3F SEMA4A SEMA4B SEMA4G SEMA5A SEMA5B SEMA6B SEMA6C SEMA6D SEMA7A SERPINB10 SERPINC1 SERPINE1 SERPINE2 SERPINH1 SERTAD1 SESN2 SESN3 SETDB2 SEZ6 SEZ6L2 SFMBT1 SFXN1 SFXN2 SFXN5 SGK1 SGMS2 SGSM1 SH2B3 SH2D2A SH2D5 SH3BP2 SH3D19 SH3RF1 SH3TC2 SH3YL1 SHROOM4 SIGLEC11 SIK1 SIK3 SIPA1L3 SIRT1 SLA2 SLC10A6 SLC10A7 SLC13A4 SLC15A4 SLC16A1 SLC16A12 SLC16A9 SLC17A9 SLC18B1 SLC19A2 SLC1A2 SLC1A5 SLC20A1 SLC20A2 SLC22A16 SLC22A5 SLC23A2 SLC25A22 SLC25A27 SLC25A33 SLC25A40 SLC25A42 SLC25A5 SLC26A2 SLC26A6 SLC29A1 SLC29A3 SLC29A4 SLC2A1 SLC2A3 SLC2A4RG SLC2A6 SLC30A3 SLC30A5 SLC30A7 SLC35D2 SLC35G1 SLC38A1 SLC38A5 SLC39A14 SLC39A6 SLC3A2 SLC40A1 SLC41A1 SLC43A2 SLC44A3 SLC45A1 SLC45A2 SLC46A1 SLC46A2 SLC46A3 SLC4A8 SLC5A11 SLC5A6 SLC6A8 SLC7A1 SLC7A5 SLC8A2 SLC9A5 SLCO2A1 SLCO4A1 SLCO5A1 SLFNL1 SLITRK2 SMAD3 SMAD7 SMAD9 SMAP2 SMC2 SMC3 SMC6 SMPD1 SMUG1 SMYD5 SNAI1 SNAI3 SNIP1 SNX10 SNX15 SNX25 SNX33 SNX8 SOCS1 SOCS3 SOCS7 SORL1 SORT1 SOX12 SOX13 SOX4 SOX9 SPAG16 SPAG8 SPAG9 SPATA13 SPATA2L SPATA7 SPATA9 SPHK1 SPI1 SPOCK2 SPRED1 SPRED3 SPRY2 SPRY4 SPTY2D1 SREBF1 SREBF2 SRGAP1 SRSF10 SRSF7 ST3GAL1 ST3GAL2 ST3GAL4 ST6GALNAC1 ST7 STARD13 STARD9 STAT3 STAT5A STAT6 STC1 STK10 STK17A STK36 STON1 STOX2 STRIP2 STX11 STX1A STX6 STXBP1 STYXL1 SUCNR1 SULF1 SUPV3L1 SURF6 SUSD3 SUSD5 SUSD6 SUZ12 SYDE2 SYNJ2 SYS1 SYT17 SYTL2 TACC2 TACC3 TACSTD2 TAF4B TAF5L TAGLN2 TAGLN3 TARS1 TBC1D2 TBC1D20 TBC1D2B TBC1D8B TBC1D9 TBL3 TBX2 TBXA2R TCF15 TCF19 TCF23 TCF7 TDRD10 TEAD2 TEAD4 TECPR2 TENT4A TENT5B TENT5C TET1 TET2 TET3 TEX14 TEX54 TFPI2 TGFB1 TGFB1I1 TGFB2 TGIF1 TGM3 TGM5 TGS1 THBS1 THEMIS2 THOC6 THOP1 THUMPD2 TIAM1 TIAM2 TICAM1 TIGD5 TIMP1 TIMP4 TJP1 TJP2 TLCD3A TLCD5 TLE1 TLE3 TLE4 TLNRD1 TLR2 TLR3 TLR4 TM4SF1 TM4SF18 TMA16 TMBIM1 TMC7 TMCC3 TMEM106A TMEM106C TMEM131L TMEM132A TMEM135 TMEM150C TMEM151A TMEM154 TMEM165 TMEM181 TMEM204 TMEM220 TMEM25 TMEM35A TMEM39A TMEM63B TMEM68 TMEM79 TMEM88 TMEM89 TMEM8B TMEM91 TMEM98 TMTC2 TNFAIP1 TNFAIP2 TNFAIP6 TNFRSF10B TNFRSF11B TNFRSF18 TNFRSF19 TNFRSF1A TNFRSF1B TNFRSF6B TNFRSF8 TNFRSF9 TNFSF10 TNFSF15 TNFSF8 TNIP2 TNK2 TNRC6A TOM1L1 TOP2A TOR3A TOX4 TP53 TP53BP2 TP53I13 TP53INP1 TP53TG5 TPCN2 TPM4 TRA2B TRABD2B TRAF3 TRAF3IP2 TRAM1L1 TRAM2 TRDMT1 TREM1 TRIB1 TRIB3 TRIM27 TRIM34 TRIM35 TRIM36 TRIM45 TRIM55 TRIM56 TRIM63 TRIM68 TRIM69 TRIP6 TRMT6 TRMT61A TRPC6 TRPM2 TRPM6 TRPV1 TRPV2 TSC22D2 TSEN15 TSPAN9 TSPYL2 TSPYL4 TSSK4 TTC16 TTC21A TTC21B TTC27 TTC36 TTC8 TTC9 TTI2 TTLL10 TUBA1C TUBB4B TUBB6 TUBD1 TUBG2 TULP1 TULP2 TUT4 TWF1 TYK2 U2AF1 UBA7 UBAP1 UBASH3B UBE2QL1 UBR1 UCK2 UNC5A UNC5CL UNC93A UPP1 URB1 URB2 USHBP1 USP28 USP31 USP35 USP36 USP42 USP53 UTP18 UTP20 UTP25 UTP3 UTP4 VAMP1 VANGL2 VASH1 VASH2 VAT1L VAV1 VAV2 VGLL2 VIPR1 VMP1 VSIG10 VSTM1 VSTM2L VSTM4 WDR12 WDR19 WDR26 WDR3 WDR4 WDR46 WDR55 WDR75 WDSUB1 WFDC1 WNT5A WNT5B WNT9B WRAP73 WT1 WWTR1 XAF1 XBP1 XIRP1 XPO5 XPO6 XYLT1 XYLT2 YARS1 YTHDF2 ZAP70 ZBED8 ZBTB10 ZBTB12 ZBTB16 ZBTB21 ZBTB26 ZBTB37 ZBTB43 ZBTB46 ZBTB49 ZBTB9 ZC2HC1A ZC3H12A ZC3H12D ZC3HAV1 ZC4H2 ZCCHC2 ZCCHC8 ZFAND2A ZFAND5 ZFHX2 ZFP36 ZFP36L1 ZFP57 ZFP64 ZFP90 ZFR2 ZFTA ZFYVE27 ZHX2 ZKSCAN1 ZMAT1 ZMYM3 ZMYND15 ZNF18 ZNF182 ZNF2 ZNF207 ZNF22 ZNF23 ZNF25 ZNF251 ZNF274 ZNF287 ZNF316 ZNF324 ZNF341 ZNF362 ZNF366 ZNF385A ZNF395 ZNF397 ZNF398 ZNF408 ZNF425 ZNF436 ZNF467 ZNF473 ZNF516 ZNF518A ZNF518B ZNF521 ZNF554 ZNF581 ZNF583 ZNF584 ZNF593 ZNF597 ZNF608 ZNF615 ZNF624 ZNF644 ZNF660 ZNF689 ZNF711 ZNF772 ZNF782 ZNF783 ZNF787 ZNF875 ZNF879 ZPR1 ZRANB3 ZSCAN22 ZSCAN26 ZSCAN30 ZSWIM4 ZSWIM6
Column: jexbio-228-250956-TableS4.xlsx-TS4_DEGs_Normoxia-sedentary-Unnamed_3

Genes (480): ABHD6 ABTB2 ACKR1 ACKR2 ACTA2 ACTN1 ADAM15 ADAM19 ADAM8 ADAMTS1 ADAMTS19 ADAMTS4 ADAMTS8 ADAMTS9 ADCY4 ADGRD1 ADRB2 AHCYL1 AKAP13 AKIRIN2 ALDH1A3 ALOX15 AMPD2 ANGPT2 ANGPTL4 ANKRD1 AQP1 ARHGAP44 ARID4A ARID5A ARID5B ASB5 ATF3 ATF5 ATG9B ATP1A1 ATP1B3 ATP8B1 ATP8B4 AVPR1A B4GALT5 BATF3 BAZ2B BBS12 BBS9 BCAR1 BCL2L1 BCL7A BDKRB1 BMPR1A BRCA1 BTG2 C5AR2 CA4 CABLES2 CADPS2 CARM1 CASP3 CCDC171 CCDC86 CCL26 CCN1 CCNL1 CD7 CDHR3 CDKL5 CEMIP2 CEP170B CEP192 CH25H CHAC1 CHD9 CHSY1 CKAP4 CLDN12 CLDN23 CNN1 CNN3 CORO2A CRELD2 CRISPLD2 CSF1 CSF2RB CSF3R CSRNP1 CSRP1 CTPS1 CXCL6 CXCR2 CXXC4 DAAM1 DDIT4 DDIT4L DDR1 DDX18 DDX21 DDX51 DDX54 DDX56 DIXDC1 DMP1 DNAH3 DNAJB1 DNAJB13 DNAJB4 DOT1L DRC2 DUSP2 DUSP4 DUSP5 EFHD1 EGR1 EIF4A1 EIF4G2 ELL2 EMP1 ENC1 ENOSF1 ERRFI1 ETS2 EXOSC5 F2RL1 FADS3 FAM110B FAM110D FAM111B FAM124A FAM131B FBP1 FBXL22 FBXO32 FGFR1 FGFR4 FLVCR1 FNIP1 FOSL2 FOXK1 FOXO1 FOXO3 FRMD4B FSTL3 FTSJ3 FXYD4 FZD8 GADD45A GADD45B GADD45G GFPT2 GLIPR2 GNA13 GPR141 GPR157 GPR68 GPRC5A GPRIN1 GRIN3B GRIP2 HAS1 HAS2 HDAC4 HDAC9 HDGFL3 HEY1 HIF1A HIVEP1 HK2 HMCN1 HMGB3 HMGXB3 HRH2 HS3ST1 HS6ST1 HSPA1A HSPA5 HSPA6 ICAM1 IFIT5 IL12A IL13RA2 IL15 IL1B IL1R1 IL1R2 IL1RN IL21R IL4R IL6 ING2 INPP5F INTS6L IP6K3 IRF2 IRS2 ITGA1 ITGA5 ITGB3 IZUMO4 KANK1 KCNH1 KCNH4 KCNK5 KDM8 KIAA0825 KICS2 KLHL25 KLHL30 KLHL38 KLHL40 LAMB3 LHX6 LINS1 LOXL4 LPIN1 LRG1 LRRC32 LRRC4 LRRC59 LRRC66 LRRN4CL LTB4R LURAP1L LYPD4 LYSET M6PR MAMLD1 MAP3K14 MAP3K6 MAP7D2 MAPK10 MARCHF3 MAST4 MAT2A MDN1 METTL25 MFHAS1 MFSD2A MINDY2 MKNK2 MMP17 MSX1 MT1HL1 MTHFD1L MTHFD2 MYBBP1A MYD88 NAB2 NABP1 NCEH1 NDEL1 NDRG1 NECTIN1 NFATC1 NFE2L2 NFIL3 NID2 NIPAL1 NLRP12 NOB1 NOP2 NOS1 NPAS2 NPC1 NPTX1 NPY1R NR4A2 NR4A3 NR6A1 NRIP2 NTN4 NTSR2 NUDT7 OPN4 OSGIN1 OSR1 OTUD1 P2RY11 PAK1IP1 PANK1 PARM1 PATL1 PCNX4 PDE7A PDIK1L PDK4 PER3 PFKFB2 PGS1 PHAF1 PHLDA1 PIK3C2B PIM3 PINX1 PITX2 PLB1 PLEKHG6 PLEKHH3 PLK3 PLPPR3 PLXNA1 PLXNA2 PMP22 POLR1A POLR1C POLR1F PPARGC1A PPM1E PPP1R27 PPP1R9A PPRC1 PRG4 PRKAG2 PRKAR2B PRR5L PSRC1 PTBP1 PTGER4 PTGS2 PTH1R PTPN1 PUS1 PWWP3B PXDC1 QRICH2 RAB20 RASGRP2 RASSF1 RBM20 RBPMS2 RCAN1 RDH10 REC8 REEP2 RELL1 RETREG1 REV3L RFPL4B RGS16 RGS2 RGS20 RGS4 RND1 RNF183 RNH1 RRS1 RSPH9 RTN4RL1 RUNX1 S100A12 S100A9 S100P S1PR3 SAMD4A SBK1 SBNO2 SDC4 SEC14L1 SEMA6B SEMA6D SERPINA3 SERPINC1 SERPINE1 SEZ6 SGMS2 SH2B3 SH2D5 SIK1 SIK3 SLC16A12 SLC17A9 SLC19A2 SLC1A5 SLC20A1 SLC25A22 SLC25A25 SLC25A40 SLC25A5 SLC29A1 SLC2A3 SLC31A1 SLC39A14 SLC43A2 SLC44A3 SLC45A1 SLC7A1 SLC7A5 SLCO4A1 SLFNL1 SMAD3 SMC2 SMC6 SNAI1 SNAI3 SNX8 SOCS1 SOCS3 SOCS7 SOX4 SPHK1 SPRED3 SPRY4 SPTY2D1 SREBF1 SRSF10 ST3GAL1 STAT3 SUPV3L1 SUSD6 SYNJ2 TACC2 TAF4B TBC1D20 TECPR2 TENT5C TET2 TEX54 TGIF1 THBS1 THOP1 TIAM1 TICAM1 TIMP1 TLE1 TLNRD1 TLR2 TM4SF18 TMEM150C TMEM89 TNFAIP6 TNFRSF18 TNFRSF1A TNFRSF1B TNFRSF6B TNFRSF8 TNFSF8 TOR3A TPM4 TRABD2B TREM1 TRIB3 TRIM63 TRMT61A TRPM6 TTC21A TTC9 TUBD1 UBAP1 UBE2QL1 UCK2 UCP3 UPP1 URB2 USP36 UTP3 VAMP1 VASH1 VAV2 VGLL2 VMP1 VSTM2L WDR4 WDR81 WFDC1 XIRP1 XYLT1 YARS1 ZBTB16 ZBTB43 ZBTB46 ZBTB49 ZC3H12A ZFAND5 ZFP36 ZHX2 ZMYM3 ZNF274 ZNF324 ZNF395 ZNF425 ZNF597 ZNF783
Column: jexbio-228-250956-TableS5.xlsx-TS5_DEGs_Hyperoxia-sedentary-Unnamed_3

Genes (876): ABCG2 ABHD2 ABL1 ABL2 ABTB2 ACER2 ACKR1 ACKR2 ACTA2 ACTN1 ADAM15 ADAM19 ADAM8 ADAMTS1 ADAMTS4 ADAMTS5 ADAMTS8 ADAMTS9 ADCY4 ADGRD1 ADGRE5 ADGRG1 ADGRG3 ADRB2 AFAP1L1 AFF1 AGAP2 AGO2 AHCYL1 AKAP1 AKAP12 AKAP13 AKIRIN2 ALDH1A3 ALDH3A1 ALOX15 ALOX5AP AMIGO1 AMOTL1 AMOTL2 AMPD2 ANGPT2 ANGPTL4 ANKRD1 ANO1 AP3M2 APBA2 AQP1 AQP9 ARHGAP19 ARHGAP44 ARHGEF9 ARID4A ARID5A ARID5B ARMCX2 ARRDC4 ASB5 ASIC3 ASXL1 ATF3 ATF5 ATG9B ATP1A1 ATP1B3 ATP8B1 ATP8B4 AVPR1A B3GALNT1 B3GNT5 B3GNT6 B4GALT5 BACE2 BASP1 BATF3 BAZ2B BBS12 BBS9 BCAR1 BCL2L1 BCL7A BCL9L BDKRB1 BHLHE40 BLOC1S4 BMP2K BMP4 BMP5 BMPR1A BNIP3L BRCA1 BTBD19 BTG2 C4orf54 C5AR1 C5AR2 CA4 CA8 CABLES2 CACNA2D2 CADPS2 CALHM6 CAMK2N2 CAMTA1 CAPN5 CARM1 CASP10 CASP3 CBFA2T3 CBX8 CCDC14 CCDC171 CCDC63 CCDC68 CCDC85C CCDC86 CCDC9B CCL4 CCN1 CCN2 CCNG2 CCNL1 CD244 CD300LF CD34 CD38 CD44 CD55 CD7 CD93 CDH3 CDHR3 CDK19 CDKL5 CEMIP2 CEP192 CERS2 CES2 CFL1 CH25H CHAC1 CHD1 CHI3L1 CHST1 CHSY1 CIAPIN1 CITED4 CKAP4 CLDN12 CLDN23 CLEC1A CLEC2B CLEC5A CLIC2 CNN1 CNN3 COL17A1 CORO2A CREB3L2 CRELD2 CRISPLD2 CSF1 CSF2RB CSF3R CSGALNACT1 CSRNP1 CSRP1 CTPS1 CXCL6 CXCL8 CXCR2 CYSLTR1 CYTH1 CYTH4 DAAM1 DACH2 DCAF16 DCP2 DCUN1D1 DCUN1D3 DDIT3 DDIT4 DDIT4L DDX18 DDX21 DDX3X DDX49 DDX5 DDX51 DDX54 DDX56 DDX60L DEGS1 DHRS3 DHX15 DIXDC1 DMP1 DNAAF9 DNAH3 DNAJB1 DNAJB13 DNAJB4 DNM3 DOT1L DRC2 DUSP2 DUSP4 DUSP5 DYNC2H1 DZIP3 ECE1 EEIG1 EFHD1 EGR1 EGR2 EIF1AD EIF4A1 EIF4E EIF4G2 ELL2 ELMOD2 EME2 EMP1 ENC1 ENOSF1 ENPP2 ENTPD1 ENTPD4 EPHA2 ERRFI1 ETS2 ETV3 ETV6 ETV7 EVA1C EXOSC5 EZH2 F2RL1 FADS3 FAM110B FAM110C FAM110D FAM111B FAM124A FAM76B FAR2 FAXDC2 FBP1 FBXL22 FBXO10 FBXO32 FEN1 FERMT1 FGF11 FGFR4 FKBP5 FLVCR1 FMO1 FNIP1 FOSL1 FOSL2 FOXK1 FOXO1 FOXO3 FRMD1 FRMD4B FRMPD4 FRS3 FSTL3 FTSJ3 FXYD4 FZD4 GADD45A GADD45B GADD45G GAR1 GCH1 GCNT2 GDF11 GFPT2 GNA13 GNA14 GPATCH4 GPIHBP1 GPM6A GPR141 GPR157 GPRASP1 GPRC5A GPRIN1 GRIN3B GRIP2 GRWD1 GUCY1A2 GUCY1B1 H3-3B HAS1 HAS2 HDAC4 HDAC9 HDGFL3 HEATR1 HEY1 HGH1 HIP1 HK2 HK3 HMGB3 HMGCLL1 HMGXB3 HMOX1 HMOX2 HOXA2 HOXA3 HOXA5 HOXB3 HOXC8 HOXD3 HRH2 HS3ST1 HS6ST1 HSD17B7 HSP90B1 HSPA5 HSPA6 HTRA4 HYOU1 ICAM1 IER2 IER3 IFIT5 IFT81 IL10RB IL12A IL13RA2 IL15 IL18RAP IL1B IL1R1 IL1R2 IL1RN IL21R IL33R IL4R IL6 ING2 INKA2 INPP5F INTS6L IP6K3 IPO4 IRAK2 IRF1 IRF2 IRF4 IRF8 IRS1 IRS2 ITGA1 ITGA5 ITGB3 IZUMO4 KANK1 KCNH1 KCNH4 KCNJ15 KCNJ16 KCNJ2 KCNN3 KCTD21 KCTD7 KDM6B KDM8 KIAA0825 KIAA1671 KLF10 KLF4 KLF5 KLF9 KLHL21 KLHL25 KLHL30 KLHL38 KLHL40 KLK15 LAMB3 LARP6 LHX6 LIN52 LIX1L LMO3 LONRF3 LOXL4 LPIN1 LRG1 LRIG1 LRRC32 LRRC4 LRRC59 LRRC61 LRRC66 LRRC8A LRRN4CL LTB4R LURAP1L LYPD4 LYSET MAGI3 MAK16 MAML3 MAMLD1 MANSC1 MAP2K3 MAP3K14 MAP3K21 MAP3K6 MAP3K8 MAP7D2 MAPK10 MAST4 MAT2A MBOAT2 MDN1 METTL25 MFHAS1 MFSD2A MID1IP1 MKNK2 MMP11 MMP12 MMP17 MMP9 MOB3A MRGPRX2 MRTO4 MSX1 MT1HL1 MTHFD1L MTHFD2 MYBBP1A MYCT1 MYD88 MYF5 MYH7B NAB2 NABP1 NACC1 NCEH1 NCKAP5L NDEL1 NDRG1 NEDD9 NEK3 NFE2L2 NFIL3 NFXL1 NID2 NIP7 NIPAL1 NIPSNAP1 NLE1 NLRP12 NOB1 NOC3L NOC4L NOD2 NOL9 NOP2 NOP56 NOP58 NOS1 NOS3 NPAS2 NPC1 NPTX1 NPY1R NR1D2 NR2C2AP NR3C2 NR4A2 NR4A3 NR6A1 NRIP2 NTN4 NTSR2 NUDT7 NUFIP2 NXT1 OLR1 OMA1 OPN4 OPRD1 OSGIN1 OSR1 OTUD1 P2RY11 P2RY4 PABPC5 PAK1IP1 PANK1 PAQR7 PARM1 PATL1 PCDH12 PCDHAC2 PCNX4 PDCD4 PDE10A PDE4B PDE7A PDIK1L PDK4 PDPK1 PER1 PER3 PFKFB2 PGM5 PGS1 PHAF1 PHC2 PHF11 PHF21A PHLDA1 PI4K2A PIEZO1 PIK3C2B PIK3R1 PIK3R3 PIM1 PIM3 PINX1 PITX2 PKP3 PLB1 PLCB1 PLEKHG2 PLEKHG6 PLEKHH3 PLK3 PLK4 PLPPR3 PLSCR1 PLXNA1 PLXNA2 PMP22 PNO1 POLR1A POLR1C POLR1F POLR1G POMT1 PPARGC1A PPEF1 PPP1R15A PPP1R27 PPP1R9A PPP1R9B PPRC1 PREX1 PRG4 PRKAG2 PRKAR1B PRKAR2B PROSER3 PRR5 PRR5L PRRG3 PRRT2 PRSS56 PSIP1 PSRC1 PTBP1 PTGER4 PTGS1 PTGS2 PTH1R PTPN1 PUS1 PUS10 PUS3 PWWP3A PWWP3B PXDC1 QRICH2 RAB20 RAB27A RAPGEF4 RASGRP2 RASSF1 RASSF9 RBM20 RBPMS2 RCAN1 RDH10 REEP2 RELL1 RETREG1 REV3L RFTN2 RGS16 RGS2 RGS20 RGS4 RHOBTB2 RIN3 RIPK2 RND1 RND2 RNF125 RNH1 ROBO4 RP1 RPP25 RPS6KA1 RRP12 RRS1 RSPH9 RSPO3 RTEL1 RTN4RL1 RUNX1 RUSC2 S100A12 S100A9 S100P S1PR3 SAMD4A SAMTOR SBK1 SBNO2 SDC4 SEC14L1 SEC23B SEC24A SEMA3A SEMA3F SEMA4B SEMA5A SEMA5B SEMA6B SEMA6D SEMA7A SENP7 SERPINC1 SERPINE1 SERPINH1 SESN3 SEZ6 SFXN2 SGMS2 SH2B3 SH2D5 SH3YL1 SIDT1 SIK1 SIK3 SLC16A1 SLC16A12 SLC16A6 SLC17A9 SLC19A2 SLC1A2 SLC1A5 SLC20A1 SLC22A5 SLC25A22 SLC25A25 SLC25A42 SLC25A5 SLC29A1 SLC29A3 SLC2A1 SLC2A3 SLC2A4RG SLC30A3 SLC38A1 SLC39A14 SLC3A2 SLC41A1 SLC43A2 SLC45A1 SLC5A6 SLC6A8 SLC7A1 SLC7A5 SLCO2A1 SLCO4A1 SLFNL1 SLITRK4 SMAD3 SMC6 SMCR8 SMPD1 SMYD5 SNAI1 SNAI3 SNX8 SOCS1 SOCS3 SOX4 SPATA9 SPHK1 SPI1 SPOCK2 SPRED3 SPRY4 SPTY2D1 SREBF1 SRSF10 ST3GAL1 ST3GAL4 STARD13 STAT3 STC1 STRA6 STRIP2 STX1A STYXL1 SUCNR1 SULF1 SUPV3L1 SURF6 SUSD6 SYNJ2 TACC2 TACSTD2 TAF4B TAGLN3 TBC1D20 TBX2 TBXA2R TCF15 TEAD4 TECPR2 TENT5C TET1 TET2 TEX9 TGFB2 TGIF1 TGM3 THBS1 THEMIS2 THOP1 TIAM1 TIAM2 TICAM1 TIMP1 TLL2 TLNRD1 TLR2 TLR3 TM4SF1 TM4SF18 TMBIM1 TMCC3 TMEM131L TMEM150C TMEM154 TMEM220 TMEM39A TMEM63B TMEM68 TMEM89 TNFAIP2 TNFAIP6 TNFRSF10B TNFRSF11B TNFRSF18 TNFRSF19 TNFRSF1A TNFRSF1B TNFRSF6B TNFRSF8 TNFSF10 TNFSF8 TNIP2 TNK2 TOR3A TP53BP2 TP53INP1 TPM4 TRABD2B TRAM1L1 TRAM2 TRDMT1 TREM1 TRIB1 TRIB3 TRIM35 TRIM63 TRMT61A TRPM2 TRPM6 TSC22D2 TSSK4 TTC21A TTC21B TTC36 TTC8 TTC9 TTI2 TUBB6 TUBD1 TULP2 TYK2 UBA7 UBAP1 UBE2QL1 UBR1 UCK2 UCP3 UNC5A UNC93A UPP1 URB1 URB2 USP36 USP53 UTP3 UTP4 VAMP1 VASH1 VGLL2 VMP1 VSIG10 VSTM1 VSTM2L VSTM4 WDR19 WDR4 WDR46 WDR75 WDSUB1 WFDC1 WNT5B WNT9B XBP1 XIRP1 XYLT1 YARS1 ZBED8 ZBTB10 ZBTB16 ZBTB26 ZBTB43 ZBTB46 ZBTB9 ZC2HC1A ZC3H12A ZC3HAV1 ZFAND2A ZFAND5 ZFP36 ZHX2 ZMYM3 ZNF207 ZNF25 ZNF251 ZNF274 ZNF324 ZNF362 ZNF395 ZNF398 ZNF425 ZNF467 ZNF516 ZNF518B ZNF554 ZNF593 ZNF597 ZNF689 ZNF783 ZSCAN10 ZSCAN30 ZSWIM4
Column: jexbio-228-250956-TableS6.xlsx-TS6_DEGs_Hypoxia-sedentary-Unnamed_3

Genes (55): ADAMTS19 AKAP1 AMIGO1 APBA2 CCDC63 CD244 CHD9 CHRD CLEC10A CSGALNACT1 CTNS CXXC4 DCP2 DDR1 DHRS3 FAM131B FBXO10 FEN1 FRMD1 FZD8 GDF11 HIVEP1 HMGCLL1 INMT KIAA1671 M6PR MAGI3 MBOAT2 NCMAP NFATC1 NR3C2 OMA1 PIGL PIK3R1 PKDCC PLK4 PPM1E RFPL4B RPP25 RRAGD SENP7 SERPINA3 SIDT1 SLC16A6 SLC31A1 SLITRK4 SMCR8 SRC STRA6 TEX9 TGFBI THPO TLL2 WDR81 ZSCAN10
Column: jexbio-228-250956-TableS7.xlsx-TS7_O2-dependent_DEGs-Unnamed_3

Paper: PMC12752499
